Paper: PMC9585251
Source: Rummagene, which extracts columns of genes from supplementary tables. Genes are given as human symbols even where the study used another organism, and not in the table's order.

Column: Table10.XLSX-Supplementary_Table_17-Gene
Caption: Click here for additional data file
Genes (227): ABO ACACA ADGRG5 AFMID AIF1 AIPL1 ANKRD29 ANKS1B ANXA2R ANXA6 APOBEC3B ARHGAP9 ARHGEF3 ATP4A ATP9A ATXN1 B3GALT4 B3GAT1 BCL11B BCL7A BEX2 BIN1 BLVRA BMP3 C11orf21 C16orf54 C3orf52 CA2 CABP1 CADM1 CASP1 CCDC150 CCR2 CCR6 CD101 CD1B CD2 CD247 CD28 CD3D CD3E CD3G CD5 CD8A CD8B CDH1 CDKL1 CDR2 CFP CHD7 CLEC12A CLEC7A CLIP4 CLNK CORO1B CP CPOX CREBL2 CRTAM CST7 CTSC CTSW CX3CR1 CXCL13 CXCR6 CYSLTR1 DCANP1 DGCR6L DLG2 DNAJC12 DOK2 DUSP16 DUSP5 EBF1 EIF4E3 ELOVL4 EOMES ERN1 EVI2B F5 FAM241B FBXO16 FGL2 FOXP3 FRMD4B FSTL5 FUCA1 FYB1 GABBR1 GADD45A GALNT3 GATA3 GBP2 GBP3 GFI1 GIMAP1 GIMAP1-GIMAP5 GIMAP4 GIMAP6 GIMAP7 GIMAP8 GJC1 GPR171 GPR85 GZMA GZMK HAPLN3 HS3ST3B1 HSF5 HSPA1L HSPA4L IGSF6 IL15 IL1R2 IL32 INKA1 INPP4A INPP4B IQGAP2 ITGA4 ITK ITM2A JAKMIP1 JAML KCNH5 KEL KIF21A KLRC3 KLRD1 LAG3 LAIR2 LAMP3 LAT LBH LCN15 LCP2 LEF1 LGALS2 LHX2 MAL MAP7 MARCKSL1 MPZL3 MSANTD3-TMEFF1 MYRF NAAA NABP1 NAGK NELL2 NENF NLRP1 NLRP2 ONECUT2 OR51E2 OTOP2 OXNAD1 P2RY13 PBX4 PHACTR2 PLA1A PLA2G4A PLAAT3 PLAAT4 PPP4R4 PRDM1 PRF1 PRKCH PRKCQ RAB11FIP4 RAB37 RAB38 RASGEF1A RDH10 REXO1 RGL1 RNF11 RORA RTKN2 S100A4 S1PR4 SAMD3 SAMHD1 SELL SELPLG SEMA4D SERPINA9 SH2D1A SH2D2A SHISA8 SIDT1 SIRPG SLA2 SLC16A4 SLC33A2 SLCO2B1 SMIM43 STAT4 SUGCT SYBU SYTL3 THEMIS TIAM1 TIGIT TIMD4 TLR6 TMEM100 TMEM169 TMEM239 TMPRSS3 TNFRSF1B TNFRSF4 TNFSF11 TNIP3 TNXB TOR2A TRA TRAT1 TSPAN5 TYMP UBASH3A VCAM1 VPREB3 XCL1 ZBP1 ZNF155 ZNF395 ZNF572

Column: Table5.XLSX-Supplementary_Table_12-ID
Caption: Click here for additional data file
Genes (2419): A2M AAMDC AARS2 AASS ABCC6 ABCF2 ABHD16B ABHD17A ABHD17C ABHD4 ABI2 ABI3BP ABO ABTB3 ACAD11 ACADM ACIN1 ACO1 ACOT4 ACSF3 ACSL4 ACSM1 ACTC1 ACTL6A ACTMAP ACVR1 ACVR1C ACVRL1 ACY3 ADA ADAM19 ADAM28 ADAM9 ADAMDEC1 ADAMTS1 ADAMTS2 ADAMTS5 ADAMTSL4 ADCY1 ADGRB1 ADGRB2 ADGRE2 ADGRF5 ADGRG2 ADGRL4 ADH1B ADH4 ADM ADORA1 ADRA1B ADRA2A ADTRP AEBP1 AFDN AFG2A AGAP6 AGAP9 AGER AGO2 AGPAT5 AGXT AHCTF1 AHCYL1 AHCYL2 AHR AIF1 AIRIM AK2 AK3 AK5 AK9 AKAP11 AKAP12 AKAP8L AKIRIN2 AKR1C2 AKR1C3 AKT3 ALDH1A1 ALDH1A3 ALDH1B1 ALPI ALPK1 ALPP AMER3 AMOTL2 ANAPC13 ANGPTL1 ANGPTL6 ANGPTL8 ANK2 ANKAR ANKDD1A ANKEF1 ANKLE1 ANKLE2 ANKRD12 ANKRD13B ANKRD18B ANKRD22 ANKRD24 ANKRD29 ANKRD36 ANKRD50 ANKRD53 ANO2 ANO7 ANOS1 ANXA1 AOX1 AP1S3 AP2A1 AP2A2 AP2M1 AP3B1 AP3D1 AP5Z1 APBB2 APC APH1A APLNR APOBEC3C APOBEC3D APOC1 APOE APOL2 APOL6 AQP1 AQP9 ARAP2 ARF5 ARG2 ARHGAP27 ARHGAP29 ARHGAP33 ARHGAP42 ARHGEF12 ARHGEF39 ARHGEF9 ARL13B ARL17A ARMC10 ARMCX1 ARMCX2 ARMCX3 ARPC1B ARRDC4 ARX ASAH1 ASAH2B ASAP2 ASB14 ASCC2 ASCL1 ASF1A ASPH ASPHD1 ASPM ATAD3C ATAD5 ATF3 ATF6B ATF7 ATG16L1 ATG16L2 ATG4C ATG4D ATP11A ATP11B ATP2A1 ATP2A2 ATP2B4 ATP2C2 ATP6AP1 ATP6AP2 ATP6V0D2 ATP6V1G3 ATPAF2 ATXN1 ATXN3 AXL B3GAT2 B4GALNT4 B4GALT4 BATF BAZ2A BBLN BCAT1 BCL11B BCL2 BCL2A1 BCL2L2-PABPN1 BCL7A BCL9L BEST1 BEX2 BEX3 BHLHE22 BHLHE40 BICC1 BICD2 BLTP1 BLVRA BMAL1 BMAL2 BMP6 BMP8B BNC2 BOD1L1 BOLA2 BORCS8 BPNT1 BRCA1 BRCA2 BRD1 BRD10 BRD2 BRD4 BRF1 BRWD1 BRWD3 BSN BTBD3 BTN1A1 C10orf95 C11orf96 C11orf97 C15orf62 C17orf100 C17orf58 C18orf54 C19orf44 C1D C1GALT1 C1QA C1QB C1QC C1QTNF4 C1R C1S C1orf198 C1orf21 C1orf54 C1orf74 C2 C20orf203 C20orf96 C22orf23 C2CD4B C3 C3orf52 C5AR1 C5orf34 C5orf63 C6orf118 C6orf163 C6orf47 C7 C7orf25 CA14 CA2 CA4 CA5B CABP1 CABP2 CACNA1E CACNB2 CACNG7 CADPS CALCRL CALD1 CALML5 CALR3 CALY CAMK1 CAMKK2 CAMSAP2 CAPG CAPN2 CARF CASKIN1 CASR CATSPER3 CATSPERH CAV1 CBARP CBFA2T3 CBX1 CBY3 CCDC102B CCDC107 CCDC125 CCDC134 CCDC144A CCDC171 CCDC18 CCDC185 CCDC3 CCDC39 CCDC40 CCDC42 CCDC59 CCDC78 CCDC80 CCDC88A CCL14 CCL18 CCL19 CCL2 CCL27 CCL28 CCL4 CCL5 CCL8 CCN1 CCN4 CCN6 CCNE2 CCNJ CCR1 CCR2 CCR5 CCR6 CCR7 CCT4 CCZ1B CD109 CD14 CD163 CD2 CD200 CD22 CD247 CD274 CD28 CD2BP2 CD300A CD300LF CD34 CD36 CD3D CD3E CD3G CD4 CD40LG CD44 CD55 CD6 CD8A CDC14A CDC14B CDC27 CDC42BPA CDC42BPG CDCA7 CDCA8 CDK1 CDK12 CDK16 CDK9 CDKL1 CDKL3 CDKN2B CDRT15 CDT1 CDYL2 CEACAM4 CEBPA CEBPB CEBPD CEBPZ CEBPZOS CELA2B CELF2 CELF4 CEMIP CEMP1 CENPE CENPK CENPT CENPU CEP128 CEP164 CEP350 CEP43 CEP95 CERS1 CERS6 CES2 CES3 CETP CFAP20DC CFAP221 CFAP58 CFAP65 CFAP73 CFH CFI CFL2 CFP CGNL1 CH25H CHAC2 CHADL CHAF1A CHCT1 CHD1 CHI3L1 CHM CHML CHMP4B CHN1 CHN2 CHODL CHRDL2 CHTOP CHURC1-FNTB CIB3 CIDEB CIITA CILK1 CILP CIMIP2A CIRSR CISD2 CKAP2 CLASRP CLCC1 CLCN5 CLCN6 CLDN20 CLDND2 CLEC12A CLEC1A CLEC2D CLEC4E CLEC7A CLIC2 CLIC6 CLN6 CLP1 CLTC CLU CMKLR1 CMTM1 CMTM6 CMTM8 CMYA5 CNBD2 CNIH1 CNN2 CNN3 CNOT8 CNRIP1 CNTNAP2 COA8 COCH COL12A1 COL15A1 COL19A1 COL1A1 COL1A2 COL2A1 COL3A1 COL4A1 COL4A2 COL5A2 COL6A1 COL6A2 COL6A3 COL8A1 COL9A3 COLEC12 COMMD8 COPG1 COPS7B CORO1B COX19 COX20 COXFA4L3 CP CPA3 CPD CPE CPEB4 CPED1 CPLANE1 CPLANE2 CPNE2 CPNE5 CPOX CPSF2 CPVL CRACDL CREB3L2 CREB3L3 CREBZF CREG1 CRHBP CRISPLD2 CRTAM CRY1 CRYBB2 CRYGB CRYGC CSE1L CSF1R CSF3R CSGALNACT1 CSMD1 CSNK2B CST3 CST7 CSTA CSTF2T CT47A1 CTAG1A CTBP1 CTHRC1 CTNNAL1 CTRB1 CTSB CTSC CTSK CTSL CTTNBP2NL CTXN2 CWF19L2 CX3CR1 CXCL1 CXCL10 CXCL11 CXCL12 CXCL13 CXCL14 CXCL9 CXCR6 CYBA CYBRD1 CYFIP1 CYP1B1 CYP27B1 CYP2W1 CYP3A43 CYP4F22 CYS1 CYSLTR2 CYSTM1 CYYR1 DAB2 DACT3 DAPK1 DBF4 DBNDD2 DBR1 DCAF1 DCAF10 DCANP1 DCBLD1 DCLK1 DCLRE1C DCN DCP2 DCST2 DCUN1D2 DDA1 DDB1 DDC DDIAS DDR2 DDRGK1 DDX19A DDX55 DDX59 DDX60 DEGS2 DEMA1 DEPDC1B DEPDC5 DEPP1 DEPTOR DERL1 DGCR6L DGKH DHCR24 DHRS3 DHRS7C DHX15 DHX37 DIDO1 DIP2A DIP2C DIPK2A DLC1 DLGAP5 DMRTA2 DMXL2 DNAAF9 DNAH1 DNAH17 DNAH3 DNAI7 DNAJB1 DNAJB4 DNAJB7 DNAJB8 DNAJC19 DNAJC25 DNAJC5B DNAJC6 DNER DOCK4 DOCK7 DOHH DOK1 DOK3 DPEP2 DPF3 DPT DPYD DPYSL2 DPYSL3 DRAM1 DRC10 DRC2 DSC2 DSG2 DSP DSPP DST DSTYK DTL DTX3L DUSP14 DUSP15 DUSP2 DUSP3 DUSP5 DUSP6 DUSP8 DYSF E2F6 ECHDC1 EDNRA EDNRB EEA1 EFCAB3 EFEMP1 EGFL6 EGFL8 EGFLAM EGR1 EHBP1 EHD1 EID1 EIF1AD EIF4A1 EIF4EBP2 EIF5A EIF5B ELAVL1 ELOF1 ELOVL7 EMC6 EMCN EMILIN2 EML2 EML6 EMP1 EMSY ENAH ENAM ENC1 ENO1 ENO2 ENPP2 EOGT EOMES EP300 EPAS1 EPB41 EPB41L2 EPB41L3 EPDR1 EPPIN EPS8 ERCC5 ERMN ERO1B ERVFRD-1 ERVW-1 ESRP1 ETF1 EVA1C EXOC5 EXTL2 EYS F13A1 F5 F7 F8 FABP2 FABP4 FAH FAM111B FAM114A1 FAM162A FAM170A FAM171A1 FAM171B FAM174C FAM181B FAM184B FAM186A FAM217A FAM236A FAM43A FAM89B FAP FAT1 FBLIM1 FBN1 FBRSL1 FBXL3 FBXO3 FBXO44 FBXO6 FCER1G FCER2 FCGR3B FCHO2 FCRL1 FCRL4 FDCSP FERMT2 FFAR1 FGD4 FGF18 FGF8 FGFR1 FGFR1OP2 FGFR2 FGR FHDC1 FHL1 FHL2 FHOD3 FIGNL1 FILIP1L FIP1L1 FKBP2 FKBP5 FKBP9 FLVCR2 FMNL1 FMO2 FMOD FN1 FNBP4 FNIP2 FOSB FOXK1 FOXN3 FOXO1 FPR1 FPR3 FRMD3 FRMD4B FRMD6 FRY FSCN2 FSD1L FSTL1 FSTL4 FTCDNL1 FTL FUCA1 FUS FUT6 FXYD6 FYB1 FZD1 FZD4 FZD6 FZD7 FZR1 G0S2 GABBR1 GABRA5 GABRB3 GABRE GAD2 GAL GALC GALNT12 GALR2 GANC GAPT GAR1 GARIN1B GAS1 GAS7 GASK1B GATA3 GATAD2B GBP2 GBP3 GBX2 GCNT1 GDAP2 GEM GEN1 GFM1 GFPT1 GGA2 GGA3 GGH GGTA1 GHRH GIGYF2 GIMAP1 GIMAP1-GIMAP5 GIMAP4 GIMAP6 GIMAP7 GIMAP8 GIP GIT1 GJA1 GJC1 GK GK5 GLI4 GLIPR1 GLS2 GLT8D1 GLUD2 GLUL GNA14 GNAI1 GNAI3 GNAO1 GNAQ GNB2 GNG12 GNG2 GNG7 GNL3L GNPDA1 GNPTAB GNS GOLGA3 GOLGA6L4 GOLIM4 GOLM1 GOLM2 GPATCH8 GPBP1L1 GPC2 GPD2 GPM6B GPNMB GPR132 GPR143 GPR146 GPR171 GPR174 GPR21 GPR26 GPR34 GPR52 GPR55 GPR75 GPR84 GPR85 GPRC5B GPRIN3 GPSM1 GPX1 GPX2 GPX3 GPX8 GRAMD1B GRAP GREP1 GRHL1 GRIK2 GRM7 GRTP1 GSAP GSDME GSN GSTM1 GSTM2 GSTM4 GTF2I GTF2IRD2B GUCY1A1 GUCY1B1 GXYLT2 GYPE GZMA GZMB GZMH GZMK H1-4 H1-5 H2AC11 H2AC14 H2AC15 H2AC16 H2AC4 H2AC7 H2AC8 H2BC13 H2BC14 H2BC17 H2BC5 H2BC9 H3-3A H3-4 H3C11 H4C13 H4C5 HACD1 HAPLN3 HAS3 HAUS5 HAUS6 HAVCR2 HBA1 HBB HBEGF HCAR3 HCK HCN1 HDAC9 HEBP1 HENMT1 HEPH HES1 HGD HGFAC HIVEP1 HKDC1 HMCN1 HMMR HMOX1 HNF1B HNRNPCL1 HNRNPDL HNRNPH3 HNRNPL HNRNPUL2 HOOK1 HOXB2 HOXC6 HOXD12 HOXD9 HPR HPRT1 HS3ST1 HS3ST2 HS3ST3A1 HS3ST6 HSD11B1 HSPB1 HSPB8 HSPB9 HSPH1 HTATIP2 HTR6 HTRA1 HUS1B HYAL2 IAH1 IBA57 ICAM4 ID2 IDH1 IDO1 IFI27 IFIT3 IFITM1 IFNAR2 IFNGR2 IFT54 IFT56 IFTAP IGF2BP2 IGFBP3 IGFBP4 IGFBP7 IGFN1 IGLL5 IK IKZF2 IL10 IL10RA IL13RA1 IL15 IL17RE IL18 IL1R1 IL1R2 IL1RAP IL20RA IL21R IL24 IL2RB IL32 IL33 IL6ST IL7R ILRUN IMMP2L IMPDH2 INCENP INO80D INPP4B INPP5B INTS14 INTS6 IPCEF1 IQCF1 IQCF6 IQCJ-SCHIP1 IQGAP2 IRAG1 IRX3 ISLR ISOC1 ISYNA1 ITGA6 ITGAL ITGAM ITGAV ITGAX ITGB5 ITIH5 ITIH6 ITK ITM2A ITSN1 JAG1 JPH3 JSRP1 JUN KARS1 KCNA3 KCNE3 KCNE4 KCNG2 KCNH6 KCNJ10 KCNJ13 KCNJ2 KCNK6 KCNMA1 KCNQ4 KCNRG KCP KCTD10 KCTD11 KCTD12 KCTD4 KCTD5 KDM5D KDM6B KDM7A KDR KHDC1 KHNYN KIAA1549L KIAA1671 KIAA1958 KIF14 KIF15 KIF16B KIF20B KIF21A KIF2C KISS1 KITLG KLF3 KLF4 KLHDC1 KLHDC8A KLHDC8B KLHL11 KLHL23 KLHL31 KLHL42 KLHL6 KLRC1 KLRC4-KLRK1 KRI1 KRIT1 KRT3 KRT31 KRT33A KRT74 KRTAP19-3 L3HYPDH LAIR1 LAMP2 LAMP3 LAMTOR1 LAP3 LAPTM4B LARP4B LASP1NB LAYN LCK LDB2 LDHD LDLR LEF1 LELP1 LENG1 LENG8 LENG9 LEO1 LEPR LEPROT LETM2 LGALS1 LGALS3 LGALS3BP LGMN LGR4 LHX4 LHX5 LIFR LIG3 LIG4 LILRB4 LIMK1 LIMK2 LIN7A LINGO1 LIPG LMX1B LOC102724250 LOX LOXHD1 LOXL1 LPAR6 LPCAT3 LPIN1 LPL LPP LRFN1 LRIG2 LRP11 LRP2BP LRP5 LRR1 LRRC15 LRRC18 LRRC32 LRRC37A LRRC37A2 LRRC39 LRRC40 LRRC43 LRRC4B LRRC52 LRTM2 LSM14A LSS LTBP3 LUC7L LUM LURAP1L LY6D LYG2 LYLDT1 LYRM9 LYSMD1 LYSMD2 LYZ LZTFL1 MACO1 MAF MAFB MAGEA2 MAGOH MAL MAML2 MAN1C1 MAN2C1 MANSC1 MAOB MAP2 MAP2K7 MAP3K12 MAP3K15 MAP3K19 MAP3K7 MAP9 MAPK6 MAPK8 MAPK8IP1 MARCKS MASP2 MAZ MBD3 MBD6 MBLAC2 MC2R MCC MCM8 MCM9 MCRIP2 MCTP2 MCTS1 MDH1 ME1 MED23 MEDAG MEF2B MEFV MEIS2 MEOX2 MERTK MEST MFAP5 MFSD6L MGA MGAT4B MGLL MGP MGST1 MGST3 MICAL2 MICOS10-NBL1 MICOS13 MID1 MIF MIMS2 MIOX MIS18BP1 MISP MITF MIX23 MLEC MLH1 MLLT10 MLNR MLPH MLXIP MMP1 MMP12 MMP19 MMP2 MMP23B MMP9 MMRN2 MND1 MPHOSPH8 MPP1 MRAP MRAS MRC1 MRC2 MRPL34 MRPL41 MRPS35 MS4A4A MS4A6A MSANTD2 MSANTD3-TMEFF1 MSH5 MSI1 MSI2 MSRB1 MSRB2 MSS51 MSTO1 MT-ND6 MT1E MT1F MT1G MT1H MT1HL1 MT1X MT2A MTA1 MTARC2 MTBP MTCP1 MTERF1 MTERF4 MTFMT MTFR2 MTHFD1 MTMR6 MTMR7 MTPN MTRF1 MTRF1L MTSS1 MTUS1 MUC13 MUC4 MUC5B MXD1 MXRA5 MXRA7 MYBL2 MYCBP2 MYD88 MYH14 MYH3 MYH6 MYH7B MYNN MYO10 MYO19 MYO1B MYO1F MYO3B MYO5A MYO5C MYOF MYOM1 MYOM2 MZT2B N4BP3 NAAA NAALAD2 NACC2 NADK2 NAIP NAPG NARS1 NASP NAV3 NBL1 NBPF8 NCAN NCEH1 NCKAP1 NCOA7 NDFIP1 NECAB2 NEDD4 NEIL2 NEK2 NEK5 NEK6 NELL2 NEMP2 NES NETO2 NEURL1B NEUROD6 NEXMIF NFE2L2 NFIA NFIB NFYC NHERF2 NIBAN1 NIBAN3 NINJ1 NIPSNAP3A NIPSNAP3B NKG7 NKX2-1 NKX2-8 NLK NLRP4 NMB NME9 NMUR1 NNAT NNT NOCT NOL11 NOVA1 NPAP1 NPIPA1 NPIPA5 NPIPB15 NPL NPNT NPPC NPW NQO1 NR0B1 NR1H2 NR1H3 NR2F2 NRCAM NRF1 NRIP2 NRXN2 NSD1 NSL1 NTS NUAK1 NUCB2 NUDCD1 NUDT10 NUDT11 NUDT16 NUDT4 NUP214 NUP58 NUS1 NXN NXPE4 OARD1 OAZ3 ODAD1 ODAD4 ODF2 OGA OLFML3 OMP OPHN1 OPN1SW OR1C1 OR1D2 OR1J4 OR2L2 OR51B2 OR51I2 ORC4 ORC5 OSBPL1A OSBPL5 OSGIN2 OTOP2 OTUD1 P2RX1 P2RY12 P2RY13 P2RY14 P2RY8 P4HB PABPC1L2A PABPC4L PABPN1 PACS1 PACS2 PACSIN2 PADI4 PAF1 PAFAH1B1 PAGE1 PAK3 PALB2 PALD1 PALM2AKAP2 PALMD PAM PAM16 PANX1 PAPSS2 PARD6B PARM1 PATE1 PATJ PATL1 PBK PBX1 PBX2 PCDHB13 PCK2 PCLAF PCNA PCSK9 PDGFC PDGFRA PDIA4 PDK3 PDK4 PDLIM5 PDPK1 PDZK1 PEDS1 PENK PERP PET100 PEX10 PEX11B PEX5 PFKFB3 PFKFB4 PGAM2 PGAM5 PGBD4 PGD PGLS PGPEP1 PHACTR1 PHACTR2 PHC2 PHF2 PHF21B PHF8 PHKG1 PHLDA1 PHLDA2 PHLDB2 PHOSPHO1 PI4K2A PIAS2 PIGA PIGU PIK3C2A PIK3CA PIK3CB PIK3R3 PIN4 PIWIL4 PJA1 PKD2L2 PKHD1L1 PKIB PKLR PLA1A PLA2G2D PLA2G4A PLA2G4C PLA2G5 PLA2G7 PLAAT1 PLAGL1 PLAT PLAU PLBD1 PLCB1 PLCB3 PLCD1 PLCE1 PLEK2 PLEKHA1 PLEKHA5 PLEKHH1 PLGLB1 PLGLB2 PLIN2 PLK2 PLOD1 PLOD2 PLPP3 PLPPR3 PLS3 PLSCR4 PLXDC2 PLXNC1 PM20D1 PMEPA1 PMP22 PMS2 PNO1 PODXL2 POFUT1 POLD1 POLG POLH POLK POLM POLQ POLR2E POLR2F POLR3E POM121 POM121C PON2 POP1 POPDC1 POSTN POU2F2 POU3F2 POU3F3 POU3F4 POU4F3 POU6F2 PP2D1 PPA1 PPA2 PPIL4 PPM1H PPM1N PPP1R10 PPP1R13B PPP1R2C PPP1R37 PPP1R3D PPP3CA PPP3CC PPP3R1 PPP4R3A PPP6R2 PPWD1 PPY PRB4 PRCC PREX1 PRF1 PRICKLE3 PRKAA1 PRKAA2 PRKAB1 PRKAR2B PRKCA PRKCH PRKCQ PRKD3 PRMT3 PRMT6 PROSER3 PRPF40B PRR5L PRRC1 PRRC2B PRRG1 PRRX1 PRSS23 PRTFDC1 PSEN1 PSENEN PSMA8 PSMC3IP PSMG2 PSORS1C2 PSPH PSTPIP2 PTCD2 PTGDS PTGER2 PTGER4 PTGFR PTGIS PTGR1 PTGR3 PTMS PTPN11 PTPN12 PTPN14 PTPN18 PTPN2 PTPN23 PTPN5 PTPRK PTPRM PTPRO PTPRS PTTG2 PURB PYHIN1 QDPR QPCTL QSER1 R3HDM2 RAB11FIP3 RAB12 RAB20 RAB23 RAB30 RAB32 RAB38 RAB3GAP2 RAB40B RAB42 RAB4B RAB6A RAB9B RABGEF1 RAD51AP1 RAD52 RAD54B RAI14 RAI2 RAPGEF2 RAPGEF5 RAPGEF6 RARRES1 RARRES2 RARS1 RASAL2 RASGEF1A RASGEF1B RASGRP4 RASSF4 RBBP5 RBBP9 RBFOX1 RBM25 RBM47 RBM48 RBM4B RBM8A RBMS3 RBMX2 RCAN2 RCBTB1 RDX RECK RECQL RELL1 RERE RERG RETNLB REXO1 RFFL RFXAP RGCC RGL1 RGP1 RGPD1 RGS1 RGS18 RGS5 RHBDD1 RHBDL2 RHEX RHOBTB1 RHOC RHOU RIC3 RIMS3 RIN2 RIOK1 RIPK1 RNASE1 RND3 RNF11 RNF130 RNF141 RNF150 RNF157 RNF207 RNF31 RNF4 RNPC3 ROBO1 ROBO4 RORA RPA3 RPE RPGR RPL22L1 RPLP0 RPLP2 RPP40 RPS11 RPS6KA4 RPUSD4 RRAD RRAGB RRAGD RRBP1 RSPH10B RSPO3 RTN1 RTN4RL1 RTP3 RUFY2 RUFY3 RUMY1 RUNX1T1 S100A16 S100A4 S100A6 S100A8 S100A9 S1PR3 SAC3D1 SACK1D SAMD11 SAMD3 SAMD4B SAP30BP SART1 SART3 SASH1 SASS6 SCAF4 SCAMP2 SCAND1 SCARA5 SCARB2 SCD SCIMP SCN4A SCT SCUBE3 SDC4 SDCCAG8 SDF4 SDHC SDR39U1 SEC14L1 SEC16B SEC61A2 SEC61B SECTM1 SELE SELENOP SELP SELPLG SEMA3C SEMA4D SEMA5A SEMA5B SENP5 SEPSECS SEPTIN10 SEPTIN11 SEPTIN8 SERINC2 SERINC3 SERINC5 SERPINA1 SERPINE2 SERPINF1 SERPING1 SETD5 SETD6 SF1 SFRP4 SFSWAP SFTPB SFTPC SGCA SGMS2 SGO1 SGTB SH2D1A SH2D3A SH3BP4 SH3PXD2B SHCBP1L SHE SHLD1 SHMT1 SHTN1 SIGLEC11 SIGLEC15 SIGLEC7 SIGLEC8 SIK1 SIKE1 SIN3A SIPA1L3 SIRAL1 SIRAL2 SIRPG SKA3 SLAMF6 SLAMF8 SLC12A7 SLC15A2 SLC16A8 SLC18B1 SLC19A1 SLC1A3 SLC1A4 SLC23A1 SLC25A13 SLC25A16 SLC25A27 SLC25A45 SLC26A1 SLC26A11 SLC2A11 SLC2A13 SLC2A14 SLC30A1 SLC31A2 SLC32A1 SLC35F3 SLC38A6 SLC39A14 SLC39A7 SLC3A1 SLC40A1 SLC43A3 SLC44A2 SLC45A4 SLC4A9 SLC52A1 SLC5A3 SLC67A2 SLC7A11 SLC7A2 SLC7A6OS SLC7A8 SLC9A1 SLC9A2 SLC9A9 SLC9B2 SLCO2A1 SLCO2B1 SLCO3A1 SLF2 SLIT2 SLU7 SMAD1 SMAD6 SMARCA1 SMARCA4 SMARCB1 SMARCE1 SMC1B SMC3 SMCO4 SMG7 SMIM14 SMIM3 SMIM43 SMKR1 SMN1 SMU1 SNAI2 SNAPC3 SNCA SNCAIP SNED1 SNRNP48 SNRNP70 SNRPB SNX15 SNX22 SNX29 SNX4 SNX8 SOAT1 SOCS2 SOCS6 SOCS7 SOD3 SON SORBS1 SORBS2 SORBS3 SOWAHC SOX12 SOX2 SOX7 SPACA3 SPAG8 SPANXB1 SPARC SPARCL1 SPATA1 SPATA13 SPATA24 SPATA25 SPATA31D1 SPATA32 SPATA4 SPATS2L SPDYE1 SPDYE2 SPIB SPICE1 SPIDR SPIN2A SPP1 SPRED1 SPRR4 SPRY2 SPSB1 SPTLC1 SRCAP SRCIN1 SRD5A3 SREK1IP1 SRFBP1 SRGN SRP19 SRPX SRSF10 SS18 SSBP2 SSBP3 SSC5D SSTR5 ST18 ST8SIA1 STAC STAP1 STARD9 STAT1 STAT4 STEAP1 STEAP3 STEAP4 STIM2 STING1 STK16 STK3 STOM STOX2 STRN3 STUB1 STX7 STXBP5 SUCLG2 SUCNR1 SUDS3 SUGCT SULF1 SULF2 SULT1B1 SULT1C2 SUMF2 SUMO4 SUPT16H SUPT4H1 SURF4 SVEP1 SYCE1 SYCE1L SYNC SYNJ1 SYNJ2 SYT5 TACR1 TADA2A TAF15 TAF3 TAF8 TAGLN TAGLN2 TALDO1 TANC1 TANC2 TAOK1 TAPBP TAPBPL TARBP2 TAS2R45 TAS2R5 TASL TAT TBC1D20 TBC1D8 TBCC TBX1 TCAF1 TCEAL3 TCEAL9 TCF25 TCF3 TCF7L1 TCF7L2 TCIM TCN2 TCP11L2 TCTN2 TDO2 TDP2 TEAD1 TEC TECTB TEFM TENT5A TEX38 TFAM TFAP2A TFEC TFG TFPI TGFA TGFB1I1 TGFB2 TGFBI TGFBR3 TGM2 TGS1 THEM4 THEM5 THEMIS THOC2 THSD7A THY1 TIAM1 TICAM2 TIGAR TIGD7 TIGIT TIMD4 TIMP1 TIMP3 TJP1 TJP2 TLK1 TLN1 TLR5 TLR6 TLR8 TM4SF1 TM4SF18 TM6SF1 TM9SF3 TMC6 TMED4 TMEFF2 TMEM100 TMEM106B TMEM108 TMEM119 TMEM129 TMEM135 TMEM144 TMEM147 TMEM156 TMEM163 TMEM17 TMEM170B TMEM176A TMEM176B TMEM200B TMEM212 TMEM231 TMEM234 TMEM237 TMEM255A TMEM273 TMEM33 TMEM45A TMEM47 TMEM98 TMTC1 TNC TNFAIP2 TNFAIP3 TNFRSF13B TNFRSF13C TNFRSF21 TNFRSF9 TNFSF13B TNFSF15 TNIP3 TNN TNPO3 TNS3 TNXB TOMM22 TOP3A TOR4A TOX2 TP53 TP53INP2 TP53RK TP63 TPBG TPCN2 TPH1 TPM4 TPMT TPO TRAPPC1 TRAPPC13 TRAPPC14 TRAPPC8 TRAT1 TRERF1 TRIB1 TRIM15 TRIM17 TRIM31 TRIM38 TRIM4 TRIM40 TRIM41 TRIM44 TRIM54 TRIM56 TRIM65 TRIP11 TRIP13 TRNP1 TRPC1 TRPM7 TRPS1 TRUB1 TSBP1 TSC22D1 TSGA10 TSPAN33 TSPAN7 TSPO TSPYL5 TSR2 TSR3 TSSK1B TSSK4 TTC14 TTC23L TTC39A TTC7A TTC7B TTC8 TTC9 TTC9B TTK TTPAL TUBB2B TUBB6 TUBG1 TUSC3 TUT1 TXLNB TXN TXNL4A TXNL4B TYMP TYROBP TYW5 UBE2D4 UBE2G2 UBE2H UBE2NL UBE2S UBTF UCHL5 UCN2 UGT2B17 ULBP3 UNC5CL UPK3A UQCRC1 USF1 USP1 USP10 USP14 USP16 USP18 USP2 USP31 USP38 USP6NL UTF1 UTP3 UTRN VAMP2 VARS1 VASP VAX2 VCAM1 VCAN VCPIP1 VGLL3 VIM VMA21 VNN1 VNN2 VPS26A VRK3 VSIG4 VSNL1 VTI1A VWA5A VWA5B1 VWF WASF3 WASHC1 WASL WBP4 WDFY1 WDFY3 WDR36 WDR37 WDR6 WDR76 WDTC1 WFDC9 WHAMM WNK2 WNT2B WNT5A WRNIP1 WWC2 WWOX WWP1 WWP2 WWTR1 XAGE1B XAGE3 XCR1 XK XRCC1 YAP1 YARS1 YBX3 YIF1A YIPF4 YJEFN3 YPEL1 YTHDC2 ZACN ZBED1 ZBP1 ZBTB11 ZBTB18 ZBTB20 ZBTB21 ZBTB25 ZBTB37 ZBTB4 ZBTB7A ZC3H12C ZC3HAV1L ZCCHC13 ZCCHC7 ZDHHC1 ZER1 ZFAND4 ZFP1 ZFP28 ZFP42 ZFP62 ZFP69B ZFPM2 ZFX ZIC1 ZIC4 ZIK1 ZMAT3 ZMYM1 ZMYM5 ZMYM6 ZMYND11 ZNF106 ZNF117 ZNF121 ZNF132 ZNF141 ZNF154 ZNF155 ZNF197 ZNF208 ZNF221 ZNF224 ZNF225 ZNF233 ZNF253 ZNF254 ZNF256 ZNF257 ZNF26 ZNF28 ZNF320 ZNF337 ZNF33A ZNF354C ZNF366 ZNF414 ZNF417 ZNF425 ZNF440 ZNF441 ZNF445 ZNF451 ZNF460 ZNF480 ZNF483 ZNF484 ZNF490 ZNF497 ZNF503 ZNF506 ZNF514 ZNF528 ZNF546 ZNF549 ZNF552 ZNF554 ZNF568 ZNF589 ZNF595 ZNF615 ZNF616 ZNF626 ZNF652 ZNF665 ZNF675 ZNF696 ZNF70 ZNF701 ZNF718 ZNF732 ZNF747 ZNF749 ZNF775 ZNF780A ZNF780B ZNF782 ZNF786 ZNF79 ZNF793 ZNF804A ZNF808 ZNF81 ZNF814 ZNF816 ZNF835 ZNF836 ZNF839 ZNF852 ZNF880 ZNF90 ZNRF1 ZRSR2 ZSCAN16 ZSCAN23 ZSCAN29 ZSWIM4 ZSWIM9 ZYG11B

Column: Table9.XLSX-Supplementary_Table_16-Gene
Caption: Click here for additional data file
Genes (133): ABHD16B ABTB3 APOL6 ATP2B4 ATXN1 BCL11B CCDC18 CCR2 CCR5 CCR7 CD2 CD247 CD28 CD3D CD3E CD3G CD40LG CD6 CD8A CELF2 CFP CRTAM CRYBB2 CST3 CST7 CTSC CXCR6 DCANP1 DDX60 DHRS7C DIP2C EOMES F5 FAM43A FAM89B FKBP5 FMO2 FYB1 GABBR1 GATA3 GBP2 GBP3 GCNT1 GIMAP1 GIMAP1-GIMAP5 GIMAP4 GIMAP6 GIMAP7 GIMAP8 GPR146 GPR171 GPR174 GZMA GZMK HAPLN3 HES1 HOXB2 HOXD12 IFI27 IFIT3 IFITM1 IKZF2 IL1R2 INPP4B IPCEF1 ITK ITM2A KCNJ10 KCNQ4 KIAA1671 LAYN LCK LEF1 MAF MAL MAN1C1 MAPK8IP1 MICAL2 MIS18BP1 MSH5 MYO1F NAAA NACC2 NAPG NAV3 NELL2 NRCAM NUCB2 P2RY13 P2RY14 PRKCH PRKCQ PRR5L RASGEF1A RGL1 RIC3 RNF157 RORA SAMD3 SASH1 SELPLG SH2D1A SIRPG SLAMF6 SLC26A11 SLC45A4 SMIM43 SOAT1 SPATA13 ST8SIA1 STAT4 SURF4 SYCE1 TEC THEMIS TIAM1 TIGD7 TIGIT TLR5 TNFSF13B TOX2 TRAT1 TSGA10 USP18 VARS1 VCPIP1 XCR1 YIF1A ZBED1 ZMYND11 ZNF337 ZNF354C ZNF490
